Paper: PMC9475049
Gene lists read by software from the paper's tables and supplementary files (Rummagene). Names were converted to human gene symbols, whatever the organism studied; row order is not kept.

Column: LSA-2022-01501_TableS7.docx-0-Gene
Genes (10): COL1A2 TBX20 PPIA FGFR2 FOXC2 HPRT1 FOXC1 TGFB2 COL1A1 GTF2H2
